Source: Rummagene, which extracts columns of genes from supplementary tables. Genes are given as human symbols even where the study used another organism, and not in the table's order.

Genes (5): AMH, ASPH, C4B, FH, LIPH
Column: medi-103-e38912.nxml-Table_2-Test_group

Paper: PMC11245265
